Gene lists read by software from the paper's tables and supplementary files (Rummagene). Names were converted to human gene symbols, whatever the organism studied; row order is not kept.

Genes (32): APP AKT1 ACE2 ADAM12 ABCB4 IL1B ADIPOQ SLC2A4 BCL2 ABCC2 ESR2 ADAM17 ABCB11 BECN1 APOE BIRC5 CASP8 BID BMP2 CASP3 AGT CD86 C3 NR1I2 DUSP3 ABCB1 BAX ABCA1 ABCC3 APOB BAK1 ITGA4
Column: 12906_2023_4255_MOESM1_ESM.docx-0-Target_genes_of_atorvastatin
Caption: We collected 5 potential atorvastatin targets from the DrugBank database, **1**  Additional file 1: Supplementary Table 1. Target genes of atorvastatin. Supplementary Table 2. Differentially expressed genes (DEGs) of atherosclerosis. Supplementary Table 3. Differentially expressed genes (DEGs) of Non small cell lung cancer(NSCLC)

Genes (29): EGFR SLC22A3 EDNRB CYP3A4 DCX FASLG DGAT1 ICAM1 CSF2 EPB41 LPAR2 EIF2S1 FADD CDKN1B CYP27A1 FDFT1 EDN1 F5 FAS CXCL8 CHUK FASN F2 CD40LG CYCS GCK CRP CLCN1 CYP21A2
Column: 12906_2023_4255_MOESM1_ESM.docx-0-Target_genes_of_atorvastatin_1

Genes (27): JUN ITGA2 KCNH2 ITGB1 LDLR MFN2 MLXIPL DDX6 LCN2 IL2RA MDM2 MAPK3 MMP2 IL6 INS LEP KHK LCAT MAPK1 MCL1 ITGAM MB MAPK14 GSTP1 ITGAX NQO1 LPL
Column: 12906_2023_4255_MOESM1_ESM.docx-0-Target_genes_of_atorvastatin_2

Genes (27): RAC1 PRKCQ PRKCZ PPARGC1A PARP1 PRKACA PCYT1A RELA PPARA RB1 RHOB PON2 POMC RHOA CCNA2 PTGS2 AURKA PRKCA PDK4 RHOC PDPK1 PON1 SCARB1 PTEN NR1I3 WAS PLAU
Column: 12906_2023_4255_MOESM1_ESM.docx-0-Target_genes_of_atorvastatin_3

Genes (26): TLR4 TUBB3 SLCO1B3 VWF TOMM20 TLR2 SLC4A1 SLCO2B1 TNFSF10 SOD2 TNF TFAM TP53 VCAM1 SREBF1 SLC6A4 TFRC SOD3 SYP PAK5 SOD1 DPP4 SREBF2 RXRA GSK3B SLCO1B1
Column: 12906_2023_4255_MOESM1_ESM.docx-0-Target_genes_of_atorvastatin_4

Genes (29): GRB2 PDE4B FABP7 PTGFR FABP6 GIPR LPAR3 RARG CPT1A PTGIS TGM3 LPAR1 AKR1C3 DDR2 ITGAL EGLN1 LTB4R PPARD CASP1 VDR IL2 NR1H4 CMA1 PDE4A PDE4D PTGER1 RARB MAPK8 MMP1
Column: 12906_2023_4255_MOESM1_ESM.docx-0-Target_genes_of_atorvastatin_5

Genes (29): PTPN7 DPEP1 CCKBR PIK3CB PTPRC FKBP1A CASP6 CCR1 VCP ITGAV CTSG FKBP5 MMP12 PTPN6 SPAG1 PLA2G2A BACE1 BACE2 GSTT2 STAT5B NR1H3 SERPINE1 FOLR1 CFD FKBP4 SLC6A1 MMP13 GCG SRD5A2
Column: 12906_2023_4255_MOESM1_ESM.docx-0-Target_genes_of_atorvastatin_6

Genes (31): PTPN22 CD36 CHEK1 PDE6D HDAC3 KIF11 CASP7 SLC1A3 THRA CPT2 NOS2 ALOX5 PTGIR MAPK10 CD14 NOS3 PDE5A ADORA2A PTGER3 HDAC1 HMGCR CDKN1A IMPDH2 NFE2L2 HMOX1 CD40 SLC22A1 DGAT1 SLC22A6 HBEGF THRB
Column: 12906_2023_4255_MOESM1_ESM.docx-1-Target_genes_of_atorvastatin

Genes (30): TNFRSF1A IKBKB CASP9 PTGER4 AHR ABCD2 CPT1B TYRO3 HDAC2 NR1H2 NOX1 PLA2G4A LCN2 SELE NPPB CD83 EPHX2 GOT1 NR3C1 HRH1 PTPN1 MMP9 MPO SLC10A2 SLC2A2 HSD11B1 SLC22A5 P2RY12 GNG3 CAT
Column: 12906_2023_4255_MOESM1_ESM.docx-1-Target_genes_of_atorvastatin_1

Genes (22): CTSV DDX6 ADH1B SHBG FNTA CFB ANXA5 ADORA2A RXRA SRC PIMREG PPARG BRAF DHFR RORA BMP7 ESR1 CMA1 FABP4 PNMT MAPK8 ALOX5
Column: 12906_2023_4255_MOESM1_ESM.docx-1-Target_genes_of_atorvastatin_2

Genes (18): PDE3B FGFR1 PRG4 TYRP1 SGPL1 LCK SULT1E1 CBR1 HDAC3 IMPA1 ADH5 MMP8 MET MIF FABP5 NR3C2 BAG1 EPHB4
Column: 12906_2023_4255_MOESM1_ESM.docx-1-Target_genes_of_atorvastatin_3

Genes (22): CCNT1 CDK6 ALDH2 HK1 TNK2 HCK DCK AZGP1 ISG20 ADK IGF1R ZAP70 SERPINA1 EPHB4 AHCY PADI4 ERBB4 IMPDH2 HDAC3 PDK2 JAK3 BST1
Column: 12906_2023_4255_MOESM1_ESM.docx-1-Target_genes_of_atorvastatin_4

Genes (22): RAB5A SLC22A6 ACADM RXRB PYGL CLK1 SLC1A2 FGF1 TPH1 SETD7 MMP3 EPHA2 HDAC6 GPT ELANE TGFB2 KIT MYH2 FDPS MMP7 CCL2 ARSA
Column: 12906_2023_4255_MOESM1_ESM.docx-1-Target_genes_of_atorvastatin_6

Genes (31): MTUS2 MYOCD TCEAL2 PDZRN4 CD4 CNN1 FHL5 CNTN1 CAB39L NLGN1 PDZRN3 ANPEP RAB23 MARK1 IBSP LAYN HMOX1 CATSPERB METTL24 NEGR1 FIBIN SLC22A3 HSPB8 CASQ2 IL31RA GPC3 FABP4 LGALS9C NEXN MX2 PCDH20
Column: 12906_2023_4255_MOESM1_ESM.docx-2-CNTN4

Genes (27): TC2N SEL1L3 PRDM1 PLD5 SLC2A12 RYR2 SCRG1 LGALS9C TMEM47 PGR NPR3 PRUNE2 AOC3 ANGPTL1 DPP4 CD36 NRK PARM1 PGD NCKAP1L C1orf162 AKAP6 HSPB7 UNC13C MPP7 FILIP1 CD163
Column: 12906_2023_4255_MOESM1_ESM.docx-2-PDE8B

Genes (24): NPNT NT5DC3 C2 HAVCR2 MYEF2 LMOD1 SBSPON RNASE1 TTLL7 MYOM1 TDO2 ACKR4 NPL CCR1 NPR3 LAIR1 DCSTAMP CD4 PLEK SYNPO2 VAV3 MME CD300A TM4SF18
Column: 12906_2023_4255_MOESM1_ESM.docx-2-STAB1

Genes (27): IL1RN MCTP1 CD68 ADCY5 GULP1 CD84 IFI44 NPY1R IGK PIK3AP1 LDOC1 ADGRF5 ITGAM ITGB2 C8orf34 MMRN1 IL10RA DDX60L AOC3 TASL PLN NPR1 FREM1 LGI1 ATRNL1 NAP1L2 SCUBE3
Column: 12906_2023_4255_MOESM1_ESM.docx-2-SCFV

Genes (22): JCHAIN KMO AQP9 TAFA2 IFI30 LPL MME CD180 LY86 SEMA3D CYTIP CD52 MPPED2 MMP9 IL2RG GRIA1 TFEC C1QTNF7 IGK PLIN2 TPH1 EMCN
Column: 12906_2023_4255_MOESM1_ESM.docx-2-FRK

Genes (31): MREG ATP6V0D2 FBP1 MRAP2 FCER1G CXCL10 THRB SELE MS4A4A ST14 SNX10 GPR183 GRIA2 VWF C8orf34 SULT1C2 SLAMF7 ACP5 LILRB4 KYNU LYZ MMP7 CRISPLD1 SLC28A3 MMP8 ADGRL4 C7 CR1 SHC4 SFRP1 PLA2G7
Column: 12906_2023_4255_MOESM1_ESM.docx-2-RASGRP3

Genes (27): PLCB4 LRRN1 ACADL ITLN1 RPS6KA6 ITGAX KYNU STEAP4 ADAMDEC1 RGS1 VAMP8 PCDH11Y TREM1 CCL8 SORBS1 CNTN3 TM4SF19 MMP12 NLRC4 PGM5 VWF SLA CHI3L1 HEY2 CYP1B1 ACTC1 ADGRL3
Column: 12906_2023_4255_MOESM1_ESM.docx-2-S100A8

Genes (76): ITLN2 EFCC1 LYVE1 C11orf96 FHL1 MCEMP1 MNDA BMP2 ANKRD1 SLCO2A1 ASF1B VSIG2 ECSCR KANK3 CHI3L2 MYZAP LIMS2 VEGFD AQP1 CLEC3B SEMA3G CLIC5 CADM1 TEK ADAMTS8 FAM107A CCNB2 MAOB PAFAH1B3 PTPN21 SLC6A4 JAM2 GJA5 KIF2C TCF21 PROS1 EDNRB KCTD12 HBEGF LIFR KPNA2 FIBIN PAPSS2 LY86 ACVRL1 NES GPIHBP1 ARRB1 PLK1 FPR1 GPD1 GGTLC1 PRELP PTTG1 SLCO2B1 LDLR MFSD2A PTGDS ANLN RTKN2 ROBO4 IQANK1 SERPING1 PRX MYL9 LDB2 GRK5 TMEM100 FHL5 IL7R GDF10 GPM6A CBLC CEP55 CA4 HSPA12B
Column: 12906_2023_4255_MOESM1_ESM.docx-3-Differentially_expressed_genes_DEGs_of_Non_small_cell_lung_cancer_NSCLC

Genes (78): LGI3 INMT SFTPD BTNL9 RGCC ENTREP1 OTULINL EMP2 NPR1 DES NECTIN4 KIFC1 SFTPA1 STX11 RAB11FIP1 CLDN18 AHNAK CXCL2 CCNA2 EDN1 CPA3 VIPR1 ALDH2 PLAC9 TPSAB1 NRGN PMP22 MAMDC2 SCN7A ID4 PSAT1 EFEMP1 HMGB3 CDK1 ADH1B FOXF1 PECAM1 NR4A1 AGER ADRB2 NPNT S1PR1 ABI3BP SLC2A1 FBP1 PTPRB WWC2 GAPDH FCN3 CXCL16 ZFP36 UPK3B VIM VEPH1 PRC1 RRAS MYCT1 TNXB CDH5 HIGD1B RAMP3 FGD5 ADAMTS1 RAMP2 ECT2 SPP1 GIMAP8 FOXM1 AURKB FABP4 ADRB1 JUND TNNC1 SH2D3C NPM3 CDCA5 TSPAN12 DUSP1
Column: 12906_2023_4255_MOESM1_ESM.docx-3-Differentially_expressed_genes_DEGs_of_Non_small_cell_lung_cancer_NSCLC_1

Genes (77): CRABP2 SELP CCN1 CYYR1 KLF4 LRRC32 HSPB6 ANOS1 TBX4 ADGRF5 HHIP ETV4 MYH11 C1QA TYROBP GIMAP6 FMO2 C14orf132 FCER1G EHD2 CD36 MDK GLIPR2 NHERF2 LAD1 DEPP1 FGFR4 FAM162B SELENOP ITGA8 ATP13A4 ALPL AOC3 DRAM1 CAVIN2 CYB5A DSP SCGB1A1 GPRC5A CLEC14A MMRN2 C2 SPOCK2 FERMT1 C1QB SOD3 LARGE2 ARHGAP31 CCL23 SCEL SLC7A5 CCN5 S100A4 RAI2 HBA2 CLDN5 ITLN1 TIE1 TPSB2 SLIT2 SFTPA2 TRIP13 TMPRSS4 COX4I2 CALCRL CAV1 CGNL1 SPN CIMIP1 MCM2 SELENBP1 JCAD SPTBN1 OTUD1 EPAS1 CITED2 SLIT3
Column: 12906_2023_4255_MOESM1_ESM.docx-3-Differentially_expressed_genes_DEGs_of_Non_small_cell_lung_cancer_NSCLC_2

Genes (78): HSD17B6 CD34 FCGR3A DMBT1 PROM2 DLC1 TNS1 CA2 FGR ACE CHRDL1 PLA2G4F MGP COX7A1 RASIP1 CACNA2D2 ALDH3B1 LHFPL6 COL1A1 DPT CTSH PODXL2 AQP4 THBD FOS CAT MMP11 OGN SFTPC LAPTM5 IL6 PLA2G1B CSRNP1 CYBB TREM1 SLC39A8 MS4A7 DCN CCN2 CTSS CDH3 WFS1 PEBP4 CD163 RHOBTB2 RHOV OSCAR GATA6 C4BPA HBB EGR1 GYPC MMP12 HLA-DOA H2BC5 COL10A1 TRPV2 IL3RA FBLN5 LRRN4 RPL39L FOLR1 TGM2 SACK1D KCNK3 ESAM RRAD TAMALIN KANK2 MMP28 PGC TMEM204 SLC1A1 CD93 GKN2 VWF CAMK2N1 TXNIP
Column: 12906_2023_4255_MOESM1_ESM.docx-3-Differentially_expressed_genes_DEGs_of_Non_small_cell_lung_cancer_NSCLC_3

Genes (77): STEAP4 ICAM1 SRGN TSPAN7 MGAT3 KLF2 C5AR1 HLA-DRB1 EIF4EBP1 ITM2A PID1 HLA-DPB1 SCNN1B PDK4 ACKR1 SLPI MYRF COL3A1 GPR87 COLEC12 B3GNT3 CYP4B1 PTGES HYAL1 MFAP4 CD300LF C16orf89 TMEM125 CPM HLA-DRB5 PITX1 SLC46A2 VSIR C1QC MS4A15 TENT5B IL33R GIMAP7 LAMP3 CD55 RNASE1 UBE2T ANKRD29 OLR1 PERP CFD ALOX15B TNS2 CD74 THBS2 LMOD1 TGFBR2 C1orf116 LYZ MRC1 LRRK2 C1orf162 GJB2 HEG1 PPP1R14A SCGB3A1 SACK1A IGFBP3 TMPRSS2 MMP1 FOXA2 APOC1 GPX3 HPGD PLAU MSR1 DOK2 PYCR1 HLA-DPA1 LPL HLA-DRA CRTAC1
Column: 12906_2023_4255_MOESM1_ESM.docx-3-Differentially_expressed_genes_DEGs_of_Non_small_cell_lung_cancer_NSCLC_4

Genes (78): KRT17 CXCL14 COL17A1 TACC1 NQO1 TNS4 MT1M UBE2C KRT15 GPX2 GNG11 CDC20 CD83 CCNB1 TPPP3 TOP2A CYBRD1 LTBP4 ALOX5AP ALOX5 GJB5 KLF6 KRT6A AGTR2 CAVIN1 PFN2 LIMCH1 KRT16 C3 KLF9 S100A2 SFN COXFA4L3 CD52 SLC6A8 ARHGEF26 A2M GPC3 TPX2 MMP9 SYNPO SLC34A2 SFTPB NECTIN1 ITGB4 COL7A1 CXCL13 MT-ND6 CCDC69 LYPD3 MYADM PPP1R15A DUOX1 PIGR ADAMTSL4 CST1 DPYSL2 GJB3 SFTA2 SUSD2 AGR3 RBP4 PRAME WIF1 HOPX PPP1R14B SERPINB5 SERPINA1 VSIG4 NAPSA HLA-DQB1 NME1 ZWINT ANXA3 UCHL1 SCGB3A2 CA9 CAV2
Column: 12906_2023_4255_MOESM1_ESM.docx-3-Differentially_expressed_genes_DEGs_of_Non_small_cell_lung_cancer_NSCLC_5

Genes (77): CSF3 FLRT3 MMP10 ADGRE5 PI3 ENG KRT6B ATOH8 MMP19 HMGA1 EEF1A2 RRM2 SPARCL1 IL33 GADD45B CTHRC1 CYP27A1 GIMAP4 SPI1 SELPLG CEACAM5 S100A7 MCM4 CLIC3 KRT13 SPRR1A CLDN1 SPRR2A MSLN NUSAP1 TMT1A MARCO SOX2 CXCL17 FOSB NCF2 GAS6 PTHLH HK3 DSG3 CLCA2 LY6D AKR1B10 MYBL2 TP63 SPRR2D GJB6 CALML3 PKP1 KRT14 C7 MYH10 CPB2 TK1 TRIM29 NDNF GMFG HSPB8 ABCA3 CDCA8 BIRC5 PRG4 KRT5 NTN4 SPRR1B NEDD9 CES1 HLA-E LMO7 DSC3 SPRR3 RETN S100P SEMA3B AKR1C2 EMCN ACP5
Column: 12906_2023_4255_MOESM1_ESM.docx-3-Differentially_expressed_genes_DEGs_of_Non_small_cell_lung_cancer_NSCLC_6

Paper: PMC10657002
